Paper: PMC12610548
Gene lists read by software from the paper's tables and supplementary files (Rummagene). Names were converted to human gene symbols, whatever the organism studied; row order is not kept.

Column: ijms-26-10616.nxml-Table_2-Gene_Name
Genes (8): CXCL3, EGF, IDO1, IL1A, IRF7, MERTK, SOCS1, VEGFA
